Source: Rummagene, which extracts columns of genes from supplementary tables. Genes are given as human symbols even where the study used another organism, and not in the table's order.

Genes (5): SPP1, PLAUR, ACP5, IGFBP1, EGFR
Column: EJHF-22-821.nxml--Protein_biomarker
Caption: (HR 1.47, P < 0.001) were associated with significantly higher risks of death (Table **2**)  Excerpts of biomarker association with all‐cause mortality from multivariate Cox proportional hazards regression analyses of enriched‐network modelsIndex cohortACP5EGFRIGFBP1PLAURSPP1Validation cohort

Genes (92): LTBR, IL2RA, ICAM2, TFRC, PCSK9, SCGB3A2, CCL15, AXL, MB, CASP3, FAS, SELP, RETN, CHIT1, CDH5, TNFRSF14, VWF, EPHB4, KLK6, PRTN3, MEPE, TNFRSF10C, EPCAM, SPON1, CCL16, CHI3L1, SIRPA, ALCAM, LGALS4, PLAU, GDF15, IL1R1, TNFRSF1B, TNFRSF1A, CCL2, ACP5, PECAM1, SFTPD, CCL22, HSPG2, IGFBP7, LGALS3, PGLYRP1, CXCL16, IGFBP1, ANPEP, TNFRSF11B, PLAUR, NPPB, IL6R, F11R, GRN, PI3, IL17RA, TIMP4, NOTCH3, MMP2, AZU1, PDGFA, TNFSF13B, SPP1, CPB1, CNTN1, BLMH, MPO, TFF3, CD163, PLAT, IGFBP2, MMP9, DLK1, RARRES2, CTSZ, SERPINE1, EGFR, CTSD, CPA1, CSTB, CCL24, PON3, SELE, TREML2, IL1R2, ITGB2, FABP4, MMP3, CD93, IL33R, TFPI, COL1A1, LDLR, IL18BP
Column: EJHF-22-821-s001.docx-0-Official_Symbol; EJHF-22-821-s001.docx-2-Symbol
Caption: the Olink Proseek® Multiplex Inflammatory96*96 platform (details in online supplementary material and supplementary Table **S1**)  Table S1. Annotation of the 92 Olink biomarkers studied herein. Table S2. Baseline characteristics – validation cohort stratified for ischaemic and non‐ischaemic heart failure patient groups. Table S3. Differential protein expression results in ischaemic vs. non‐ischaemic heart failure. Table S4. Pathway over‐representation results of network proteins. Figure S1. Concepts. Figure S2. Construction of the general PPI (‘HsapiensPPI’) and derivation of a physically cohesive Olink PPI network. Figure S3. Volcano plot of adjusted differential protein expression in the index cohort for ischaemic vs. non‐ischaemic patients. Figure S4. The enriched network (N1‐propagated network) of proteins up‐regulated in ischaemic heart failure relative to non‐ischaemic patients. Figure S5. Gene ontology/pathway analyses of the 21 differentially expressed proteins. Figure S6. Summary of physical interaction methods from BioGrid. Figure S7. Forest plot showing impact of enriched‐network nodes and study group on clinical outcome of all‐cause death. Figure S8. Volcano plot of diabetes‐adjusted differential protein expression in the index cohort for ischaemic vs. non‐ischaemic patients. Figure S9. Subgroup analysis volcano plot results of differential protein expression in the index cohort for ischaemic vs. non‐ischaemic patients. Figure S10. Subgroup analysis volcano plot results of differential protein expression in the index cohort for ischaemic vs. non‐ischaemic patients (adjusted for patient's age, sex and diabetes status). Figure S11. Subgroup analysis volcano plot results of differential protein expression in the index cohort for ischaemic vs. non‐ischaemic patients (adjusted for patient's age, sex, diabetes status and atrial fibrillation status). Figure S12. Volcano plot of differential protein expression in the index cohort for ischaemic vs. non‐ischaemic patients (adjusted for age, sex, angiotensin‐converting enzyme inhibitor/angiotensin receptor blocker use, beta‐blocker use, statin use and diabetes status). Figure S13. Volcano plot of differential protein expression in the index cohort for ischaemic vs. non‐ischaemic patients (adjusted for age, sex, angiotensin‐converting enzyme inhibitor/angiotensin receptor blocker use, beta‐blocker use, statin use, diabetes status, N‐terminal pro‐B‐type natriuretic peptide, smoking status)  Click here for additional data file

Genes (73): TNFRSF1A, SELE, ALCAM, MMP3, CCL16, TFF3, HSPG2, MB, TIMP4, TNFRSF14, ICAM2, PLAUR, EPHB4, AZU1, TNFSF13B, PECAM1, TNFRSF10C, FABP4, CDH5, CCL2, KLK6, CD163, SCGB3A2, ITGB2, CHIT1, PON3, ANPEP, COL1A1, FAS, IL1R2, CXCL16, DLK1, IL17RA, MMP2, PGLYRP1, CCL22, TNFRSF11B, CPB1, IL1R1, MMP9, PRTN3, MEPE, RARRES2, GDF15, MPO, TNFRSF1B, CNTN1, PI3, CCL15, NOTCH3, CHI3L1, CTSD, CASP3, CTSZ, TRRAP, EGFR, CD93, IGFBP1, TFPI, IGFBP7, PCSK9, RETN, SELP, SPON1, CSTB, CCL24, CPA1, TREML2, LTBR, GRN, SFTPD, SPP1, AXL
Column: EJHF-22-821-s001.docx-0-Short_Name

Paper: PMC7319432
